Paper: PMC11654061
Source: Rummagene, which extracts columns of genes from supplementary tables. Genes are given as human symbols even where the study used another organism, and not in the table's order.

Column: 13054_2024_5202_MOESM1_ESM.docx-3-Urine_Biomarker
Genes (6): EGF, IL18, MMP2, PRDX6, RBP4, REG3A
